Paper: PMC11860996
Source: Rummagene, which extracts columns of genes from supplementary tables. Genes are given as human symbols even where the study used another organism, and not in the table's order.

Column: 40291_2024_766_MOESM2_ESM.xlsx-S1b-Control_D_1_HD789-Gene
Genes (8): PIK3CA, RET, AKT1, MYCN, MET, EGFR, ROS1, GNA11

Column: 40291_2024_766_MOESM2_ESM.xlsx-S1c-Control_D_2_HD827-Unnamed_3
Genes (152): GNA11, MAGI1, ERBB3, MSH2, CFH, CEP57, FLCN, ETV4, TP53, MED12, EXT1, FZR1, ZNF395, FANCM, AR, BLM, RAD51B, FANCI, DNMT3A, ERBB2, ALK, JAK3, ABL1, FGF3, NTRK3, FANCD2, RAD54L, MDM4, NTRK1, SMARCB1, BRCA2, CDK4, FGF10, ERCC4, MAP2K2, CREBBP, RB1, GNAS, PIK3CD, CTNNB1, FGFR3, HNF1A, BMPR1A, CCND1, NRG1, PPARG, ARID1A, WRN, RAF1, JAK1, TSC1, LDLR, MLH1, APC, EWSR1, FLT3, SMOX, SMO, JAK2, DDR2, TET2, SLTM, PROC, CDH1, MSH3, NRAS, PTPN11, ETS1, PPP2R2A, BARD1, KIT, FGF2, NOTCH3, RHBDF2, PMS2, NOTCH1, MTOR, PRKAR1A, CCNE1, AXL, XPC, GATA3, BRCA1, AKT1, TSC2, PIK3R1, NOTCH2, ATR, MRE11, FGF6, IDH1, NF1, FANCA, MAP2K1, PDGFRB, FANCG, NFE2L2, CDK12, FANCE, CCND3, EP300, BUB1B, PIK3CG, GEN1, ERCC2, MET, EGFR, AKT2, MSH6, MAX, RET, SF3B2, TP53BP1, IDH2, EPCAM, BCL6, RECQL4, HRAS, EML4, PTCH1, PIK3CA, ERCC1, CSF1R, FLI1, RPS6KB1, SF3B1, NBN, CD79B, CARD11, BTK, MLLT3, STK11, DIS3L2, TERT, GATA2, FBXW7, KDR, TFRC, FLT1, MMAB, XPA, KRAS, SLX4, RBM45, PDGFRA, ERG, ROS1, ERCC5, SDHB, FGFR1, BRAF, ATRX
